Paper: PMC9309358
Source: Rummagene, which extracts columns of genes from supplementary tables. Genes are given as human symbols even where the study used another organism, and not in the table's order.

Column: DataSheet_1.docx-1-Symbols
Caption: risperidone combined with haloperidol injection (n = 15), and olanzapine (n = 14) ( **Supplementary Table 1**)  Click here for additional data file
Genes (53): CCR2 CCR5 CD163 CD36 CD86 CDKN1C CLEC4E CLEC7A CR1 CSF1R CSF3R CTSS CXCR2 ENG F13A1 FCGR2A FGR HCK HLA-DRA HLA-DRB1 IFITM2 IFITM3 ITGAX ITGB2 LILRA2 LILRB2 LRP1 LST1 MAFB MS4A7 MXD1 NAIP NAMPT PECAM1 POU2F2 PROK2 RHOC RNASE2 S100A12 S100A8 S100A9 SECISBP2L SERPINB2 SIGLEC10 SIRPA SRGN STAB1 TLR2 TNFRSF10C TNFRSF1B VDR VNN2 ZNF703
